Paper: PMC12417762
Source: Rummagene, which extracts columns of genes from supplementary tables. Genes are given as human symbols even where the study used another organism, and not in the table's order.

Column: ADHM-14-0.nxml-Table_1-Gene
Genes (18): COL1A1 SDHA MMP13 RUNX2 CDH11 ACTA2 VCAM1 VEGFA MMP3 CD55 ADAMTS5 COL3A1 CXCL8 FN1 IL6 PRG4 HAS1 MMP1
